Source: Rummagene, which extracts columns of genes from supplementary tables. Genes are given as human symbols even where the study used another organism, and not in the table's order.

Genes (10): TLR6, TLR9, TLR5, TLR8, TLR1, TLR7, TLR2, TLR10, TLR3, TLR4
Column: 12882_2020_Article_1921.nxml--Toll-like_receptor
Caption: receptors that function either at the cell surface or in intracellular membranes (i.e., endosomes). TLR**1**  Mammalian Toll-like receptors [19–21]TLR1aTLR2TLR3TLR4TLR5TLR6aTLR7TLR8TLR9TLR10TLR11TLR12TLR13

Paper: PMC7358194
